Paper: PMC10690163
Source: Rummagene, which extracts columns of genes from supplementary tables. Genes are given as human symbols even where the study used another organism, and not in the table's order.

Column: media-1.xlsx-gene_modules-Gene
Caption: biological pathways involving the genes of each module, we performed pathway analysis (Fig. 2A, **Supp. Table 1**)
Genes (912): NFKBIB THPO GAB2 PSMD12 KMT2D PSMA6 PRKCD IGF1R MAP3K8 IL10 ARPC1B BCAR1 BCL2A1 XPO1 PSMD9 PPP3CB ANAPC2 PDPK1 CCL4 EHMT2 MAPK8 MYH2 AGO3 WASF3 NTRK3 EFNA1 FZD4 NKD1 LEPR SP3 GAB1 CBX8 IRF4 ITK SYT2 TRAT1 PSMC1 CLEC1B EPHA5 CBL RNF2 MAPK9 ARHGEF7 CRK CAPN2 RNF135 ATF2 POR PTPN11 GNAI2 AP2S1 SNX9 STAT5B SMAD4 PSMC3 PTGS2 REL SNX18 TRIM24 SLA MBD3 NTF4 PSMA4 CYFIP1 RUNX1 NCK1 FLT1 PSMF1 PRKCE MMP3 FOS CLTA STON2 ACTR3 NFKB2 ME1 EPHA1 EPHB2 NCK2 SH3KBP1 NRTN HSF2 SOS2 PACSIN3 FOXO1 EPOR PSMC2 UBE2D2 FCER1A IL18R1 CCT3 CDC34 AP2M1 SYT9 PECAM1 CD40LG VAV2 WDR5 ATN1 NTRK1 MAP2K1 NPPA FAT1 IFNGR1 PSMB5 NGEF NCOA1 CBX4 RAB5C BTK ARPC2 RHOA SIRPA OSM AMPH PDGFRA PPP3CA RIPK3 CASP3 TRIM25 HES1 IL27RA FKBP1A SAA1 PIK3R2 PPARA CHRM1 RPS6KA5 IKBKE DBNL GAPVD1 IL1R1 AKT1 IRAK1 TRAF6 CNN2 HDAC3 BPI MALT1 ITGAX PTK2 SMAD3 PIK3CB IL24 PSMB4 MYO5A SMARCD1 VAMP3 IL10RA FNBP1L TWIST1 IRF6 TAB2 POLR2C FOLR3 CTNNB1 TAB1 FCER1G FOXP3 ARPC5 RING1 MEF2A ELMO1 RRAS FOXA1 CCL2 PTPN6 BDNF POLR2J CXCL2 ANAPC10 CTTN PAXIP1 RET CRACR2A MAP2K4 RIGI CEBPA IL1B NOS2 PAG1 PPP2R5B JUND TNFSF11 YES1 FOXO3 NRAS FOSL2 MAFB CD8B RELB GATAD2B TNF PTPRC ATF3 LAT ZAP70 CLTB TGFB2 ETS2 PACSIN1 SPRY2 KDM6B BCL2L1 CD4 GNG2 CD40 CD8A PSMB8 TF SMARCC2 ARHGAP35 PSMD2 POU2F2 PTPRJ CHRNA1 RORA NGFR PLCG1 IL2RA IL12B RAB5B PSMD13 RBX1 PSMD1 BCL10 MAPK1 EHHADH FPR1 PSME2 PIK3R1 SRC COPS5 IFNGR2 KITLG PTPN22 PSMD10 PPP3R1 MPL TDP2 IL12RB2 PDCD1 TRIP6 PTPN1 AAK1 EGR2 ARTN FGR PAK1 PSMA5 CCT8 PRLR RETN RELA TIMP2 PPP2R5C NGF ADRB2 APOA1 GP6 NIT2 CHD4 INPP5D HAND2 FCER2 PPP2R1B NR2E1 AP2A2 LYN CBX2 PAWR PSMB6 TOLLIP POLR2F EPHA4 CDC42 MEF2C PDCD1LG2 PSMC6 ELSPBP1 MSH2 SKP1 POU2F1 RB1 ZBP1 CHUK SGIP1 AKT3 PPP3CC SH2B2 FCGR2A CISH ERC1 PSME1 SP1 ETV5 PTK2B FCGR1A JUN IL2RB IRF3 TNRC6C ITSN2 NCOA3 VAMP4 CLTC MYC CXCL1 CDC23 MAF1 IL4R GTF2B MTA1 SNAP91 PSMD6 POLR2D PRKCQ PRKACB CRYZ FRS2 PSMB2 MS4A2 NFE2L2 CD86 PSMA2 PTK6 RPS6KB1 TCP1 MAF PSMB3 ARRB1 PSMB7 MAPK8IP3 PIK3C2A CBFB DNAJC6 ACTB CDK5R1 BATF3 HSPA8 CDH2 BIN1 UGT1A6 MYO9B KPNB1 ARPC1A HIP1 BAG1 EZH2 PPP2R5E TLR2 AGO1 APOB IL12A EPHA7 KLB LRRFIP1 KLRD1 CLTCL1 OPRD1 LDHA RBBP4 GTF2A1 DNM1 PHC2 NFKB1 AGO4 CCND1 TRAF2 CD44 APOA2 HMOX1 IL15RA SIRT1 PDGFB FGFR3 GIT2 MEF2D TNFRSF14 TBX21 OSCAR PSMB9 NECAP1 TANK GNAO1 AKR7A2 CCT7 NFATC1 DNASE1L1 MAP3K7 FGFR4 IL23R SALL4 PSME3 SMARCB1 NUP214 PPP2R5D FABP1 DOCK2 NRG1 B2M POLR2L PSMD4 STAT6 PICALM RAC1 PIM1 NR4A1 KPNA2 TREM2 KDM2B IL6 PRKCA IFNAR1 ITGB5 JDP2 BLNK TGOLN2 EPHA2 RAPGEF1 AVPR2 ABI2 UBB SQSTM1 RBBP7 PSMA3 ACTR2 POLR2K SMPD1 TXNIP KDM6A IRS1 GATA3 DOCK1 IL10RB IRF5 IL20RB GNAI3 CAMK2G BIRC5 TYROBP NCKAP1L STAT4 PDPN TNRC6B CTLA4 SH3GL1 CCL19 STAM NFKBIA FYN NOTCH1 RCOR1 FZR1 PPP2CB PHC1 NTRK2 NDUFA13 CREM IFNLR1 REPS1 STAT1 TRADD FNBP1 LY96 TRPV6 IL15 WASF1 CHD3 TFRC RORC PPARG SGMS1 CDC27 CD2 UBA52 ANAPC7 LPAR3 SYT8 EFNB1 SYT1 CSK ARPC4 BAIAP2 NFATC2 WNT5A PDXK CANT1 TNFRSF1B STAT5A NLRP3 EPHB1 KAT2B BIRC3 AGTR1 CRTC1 NEU1 HMGB1 ASPH BCR CDC26 RBBP5 IRAK2 UBE2V1 CUX1 PSMA8 FGF7 HIF1A DNM3 ARHGDIB WASL IRF1 BMX POLR2E PPP2CA IRF7 SOCS3 PRKACA PHC3 NKIRAS2 GFRA2 JUNB REST GHDC ANAPC15 JAK1 GRB2 RAB27A LPAR2 VAMP2 CXCL10 CXCL8 HPSE PRKCB SH3GL2 MYL2 PRKCI YWHAE PRL POLR2A DAB2 PPP2R1A TRIP10 KMT2C ILK KLRC2 CREB1 TP53 TRAF1 VAV1 PLCG2 IL7R TEK ERP44 NCOA6 CFTR ARID1A HSD17B4 ESR1 ASH2L SOX2 MMP1 SNCA SMARCA4 LPL CYFIP2 JAK3 LPAR1 CREBBP PSMD3 UBE2D1 RAB5A MAP2K2 SPTAN1 SLC2A8 CD47 SUZ12 UTRN GATAD2A TICAM2 NDN TERT ANAPC1 ANAPC11 S100A12 PTPN2 CPSF6 CBLB CD274 MAPK3 PILRA STAT2 SYK SH2B3 TGFB1 FOSB KDM1A ETS1 CD3G LCK ACAA1 ARMC8 IFIH1 FGF18 NKIRAS1 SNAI2 IKBKB HOXA7 ELMO2 POLR2H FLT3 PSMC5 IL2RG ABI1 EPO PIK3CA HGS DHX9 GFRA3 ANAPC16 CDC16 IRF2 WASF2 TAB3 CD3D EDN1 TNRC6A FN1 SDC2 TGFB3 STAT3 CTNND1 KDR HMOX2 UGCG EBI3 PIAS3 OCRL FGFR1OP2 AP2A1 IL18RAP FCHO1 CEBPD BCL6 ARPC3 GTF3A RAF1 CRIPTO TNIP2 NR1H3 LRPPRC DNM2 DCC PSMA7 NOS3 VEGFA RIPK1 CARD11 PXN UNC5C GATA2 MTOR FCHO2 CCL22 SYNJ1 RPS27A GSK3B DOK1 INSR PSMB10 MECOM NECAP2 UBE2N UBE2C CCT6A IFNG RAN SCARB2 MAPK6 CD247 RASA1 ACOX1 CEP290 DOK2 SH3GL3 SH3BP2 CEBPB TACR1 JAK2 LDLRAP1 SYT11 AKT2 MYD88 VAV3 STON1 EGR1 PSMB1 GTF2E1 HDAC7 CTNNA1 RHOU PSMC4 AGFG1 VIM TICAM1 GNAZ IGF2R POLR2B EPHA6 CRKL REPS2 DVL3 LIF PAK2 ZMYM2 GRB7 MAVS GAK ERBB4 SMARCC1 ITGA2B AGER CD28 EGFR AP2B1 KRAS LRRC7 ARRB2 PRKCZ MAPK11 CCR1 MAPK14 VAMP8 PDGFRB MYH9 MOV10 ITGB1 ITGB2 HOXB3 HCK GSDMD IKZF3 CSF2RB POU5F1 MAP4K1 CSNK2A1 CD80 IL1RAP EPN2 SOCS2 GRAP2 MAPK12 QPCT FCGR3A HDAC2 KIT TRAF3 PTPN13 FRK ERBB2 CAMK2D NCKAP1 CCT6B S100B IL13RA1 LIN28A POLR2G MAPK10 CCR2 EHMT1 PSMD14 ACTN1 CDK5 MAP3K11 IL23A ARNT ITSN1 MCL1 YWHAQ SYNJ2 PSMD8 IL12RB1 CASP8 SNAI1 ANAPC5 UBE2E1 EPS15 MET RGS1 TCF7L2 MYO18A IL1A FRS3 MYO1C IL22RA1 GSTA2 SLA2 MAP3K1 ABL1 TLR4 IGFBP7 FGFR2 PSMD5 SOS1 CCT2 CCR5 TYK2 UBC GPC1 HGF KIAA0319 IL18 PSMD7 FSCN1 BLK MTA2 PTPN21 POLR2I PGLYRP1 IL21 NR3C1 IGLL5 CD3E HDAC1 M6PR IL5RA EED BCL2 CXCL11 IRS2 ELK1 SOCS1 LMO4 NFATC3 LEP IL27 GTF2F1 CCL5 EIF2AK2 UBQLN2 RAP1A YY1 EPN1 MAP2K7 CCT4 EP300 VCL IL37 DAPP1 RACGAP1 CPT1A SMARCE1 PPP2R5A IL20RA EPS15L1 EFNA5 DVL2 CCT5 EGF LRP2 CFP HRAS FOSL1 PSME4 NTF3 GATA4 SHC1 FBXW11 HIP1R BTRC MTA3 KLRG1 STAM2 CCL20 GFRA1 IL6ST CSNK1A1 GNB1 ZEB1 HSP90AA1 BRK1 NFKBIE CUL1 LCP2 S1PR1 PACSIN2 LDLR CXCR4 PSMD11 GNAI1 ANAPC4 PAK3 PIK3R3 CBX6 IKBKG KLRC1 RAP1B HDAC5 ITGAV CDKN1A EPHA3 CABIN1 DNAJA3 FER PSMA1 JUP TBK1 CXCL12 CAMK2B IL1R2 PTAFR IL21R

Column: nihpp-2023.11.21.568144v1.nxml--Gene_A
Caption: threshold at which to best partition the network into correlated gene modules (Fig. 1A; **Table 1**)  Top five highest and lowest curvature edges at τcrit:ARMC8CBX8CD274PSMA4SYNJ2APOBTP53ABL1APOA1SH3GL3
Genes (8): AP2S1 LDLR FRK CD3D CDC27 CDKN1A CUL1 MAPK10

Column: nihpp-2023.11.21.568144v1.nxml--Gene_B
Genes (10): ABL1 CD274 TP53 APOB SYNJ2 PSMA4 APOA1 CBX8 ARMC8 SH3GL3
